Paper: PMC12666740
Gene lists read by software from the paper's tables and supplementary files (Rummagene). Names were converted to human gene symbols, whatever the organism studied; row order is not kept.

Column: ALL-80-3412-s001.docx-13-Gene
Genes (34): ANKS1A, PHF1, CCNYL1, SLC39A7, FAM169A, PPWD1, PTPRE, ERO1A, FKBP2, SLC33A2, TRIO, RPL23A, HOMER1, RPAP3, RASGRF1, ZNF689, EHMT2, TRAM1L1, SLC24A1, ABRA, NUDT1, GCLM, SUSD2, NBPF20, TSSC4, ROR2, CYTH3, GCNT2, CXCL13, ROBO1, VPS53, AP3B1, COL4A1, RUFY2

Column: ALL-80-3412-s001.docx-15-Gene
Genes (36): ERICH3, EFEMP2, LZTFL1, DPF3, RGS6, UBE2J2, ANKS1A, ABTB2, DCLK3, ABCG8, LRP2, DPEP2, SFMBT2, BICD1, DCDC1, SEMA4B, ADAMTS2, HPN, RNGTT, CDKAL1, GABRG2, CD48, RELB, ABHD8, LIMK1, ANKFY1, RPRD2, SH3RF3, CEP57L1, MAP6, SLC25A24, ATXN7, UPF2, ATXN1L, BRINP3, TENT4A
